Paper: PMC11770038 (part 2 of 2)
Source: Rummagene, which extracts columns of genes from supplementary tables. Genes are given as human symbols even where the study used another organism, and not in the table's order.

Column: Table1.xlsx-Supplementary_Table_3-Unnamed_112
Genes (6): PCBP1, CREB1, LRP1B, ASB15, CALR, CACNA2D1

Column: Table1.xlsx-Supplementary_Table_3-Unnamed_113
Genes (6): CNTN1, FLNC, CREB3L1, SECISBP2, CASP8, PIK3R2

Column: Table1.xlsx-Supplementary_Table_3-Unnamed_114
Genes (6): NUP205, CNBD1, PIK3R3, ACADVL, CBFB, CREB3L2

Column: Table1.xlsx-Supplementary_Table_3-Unnamed_115
Genes (5): TGS1, OPRPN, CREBBP, CCND1, PLEC

Column: Table1.xlsx-Supplementary_Table_3-Unnamed_116
Genes (6): CLVS1, CRLF2, ZC3H11A, CCND2, PMS1, ATP2A1

Column: Table1.xlsx-Supplementary_Table_3-Unnamed_117
Genes (6): POLG, CRTC1, CCND3, SLC30A8, QTMAN, CLDN7

Column: Table1.xlsx-Supplementary_Table_3-Unnamed_118
Genes (6): LRRTM4, POLR2A, FLG, IFNA2, CCNE1, CRTC3

Column: Table1.xlsx-Supplementary_Table_3-Unnamed_119
Genes (6): CSF3R, PRDM2, CD274, SCYL2, MTMR3, TLN1

Column: Table1.xlsx-Supplementary_Table_3-Unnamed_120
Genes (6): PRKCB, GDA, ABCC6, CLCNKB, CD79A, CTCF

Column: Table1.xlsx-Supplementary_Table_3-Unnamed_121
Genes (6): CD79B, CTNNB1, ARID1A, MTMR8, SPATA31E1, PRKD1

Column: Table1.xlsx-Supplementary_Table_3-Unnamed_122
Genes (6): WHRN, PRPF40B, CUX1, CDK12, CFAP100, GATA4

Column: Table1.xlsx-Supplementary_Table_3-Unnamed_123
Genes (6): PTPN6, TMEM215, CXCR4, PTGS1, GATA3, CDK4

Column: Table1.xlsx-Supplementary_Table_3-Unnamed_124
Genes (6): PTPRD, GATA1, USP13, MVB12B, CDK6, CYLD

Column: Table1.xlsx-Supplementary_Table_3-Unnamed_125
Genes (6): NRXN3, PWWP2A, DAXX, ITIH5, ADAMTS10, CDKN1B

Column: Table1.xlsx-Supplementary_Table_3-Unnamed_126
Genes (6): DCTN1, PRPSAP1, GDF10, RAD17, CDKN2C, EFS

Column: Table1.xlsx-Supplementary_Table_3-Unnamed_127
Genes (6): ZNF503, DDB2, CHEK2, ADAMTS16, TAS1R2, RALGDS

Column: Table1.xlsx-Supplementary_Table_3-Unnamed_128
Genes (6): UGT8, RAP1B, SLC35G1, DDIT3, SASH1, CRLF2

Column: Table1.xlsx-Supplementary_Table_3-Unnamed_129
Genes (6): DDR2, RFWD3, ATP2B3, EPB41L5, CSF1R, KCNA4

Column: Table1.xlsx-Supplementary_Table_3-Unnamed_130
Genes (6): C5, ARFGAP2, CSF3R, RGPD3, PIKFYVE, DDX10

Column: Table1.xlsx-Supplementary_Table_3-Unnamed_131
Genes (6): DDX3X, ADAMTS14, ZNF208, CTCF, DNAJC4, RGS7

Column: Table1.xlsx-Supplementary_Table_3-Unnamed_132
Genes (6): RNF213, CAPN5, ROBO2, IGDCC4, CXCR4, DDX5

Column: Table1.xlsx-Supplementary_Table_3-Unnamed_133
Genes (6): TARS1, DDR2, S100A7, EPB41L2, DDX6, OLR1

Column: Table1.xlsx-Supplementary_Table_3-Unnamed_134
Genes (6): DEK, ERBB3, CCT2, EPB41L3, COL22A1, SEPTIN5

Column: Table1.xlsx-Supplementary_Table_3-Unnamed_135
Genes (5): ERBB4, SEPTIN6, PTPRB, HAO2, DICER1

Column: Table1.xlsx-Supplementary_Table_3-Unnamed_136
Genes (6): SEPTIN9, MLXIPL, DNAJB1, STAB2, ERG, FYB1

Column: Table1.xlsx-Supplementary_Table_3-Unnamed_137
Genes (6): SETD1B, DNM2, ESR1, ECH1, FREM2, EDEM2

Column: Table1.xlsx-Supplementary_Table_3-Unnamed_138
Genes (6): ETV6, DNAH1, DNMT3A, FN1, SETDB1, SLITRK6

Column: Table1.xlsx-Supplementary_Table_3-Unnamed_139
Genes (6): BTBD10, SGK1, FANCA, DZIP1, PATJ, DROSHA

Column: Table1.xlsx-Supplementary_Table_3-Unnamed_140
Genes (6): OR11H4, EBF1, FANCC, SHTN1, HRNR, AP1G2

Column: Table1.xlsx-Supplementary_Table_3-Unnamed_141
Genes (6): MLLT11, EGFR, SIRPA, FANCM, COL12A1, FGFR1

Column: Table1.xlsx-Supplementary_Table_3-Unnamed_142
Genes (6): PPFIBP1, SIX2, FGFR4, SYNE2, EIF3E, EHMT1

Column: Table1.xlsx-Supplementary_Table_3-Unnamed_143
Genes (6): SKI, MAP1A, EIF4A2, FLCN, TBL3, FGFRL1

Column: Table1.xlsx-Supplementary_Table_3-Unnamed_144
Genes (6): SMARCD1, CSPG4, LACTB, FUBP1, PPFIBP2, ELF4

Column: Table1.xlsx-Supplementary_Table_3-Unnamed_145
Genes (6): SMC1A, DCHS2, GATA1, SYNGAP1, ELK4, SNRPA1

Column: Table1.xlsx-Supplementary_Table_3-Unnamed_146
Genes (6): SNX29, GATA2, FASN, RNF114, ELL, USP7

Column: Table1.xlsx-Supplementary_Table_3-Unnamed_147
Genes (6): ZFYVE27, EML4, H3-3A, DCHS1, SOX21, DNAH3

Column: Table1.xlsx-Supplementary_Table_3-Unnamed_148
Genes (6): AKT3, SPECC1, NOX5, TAOK2, EP300, H3C2

Column: Table1.xlsx-Supplementary_Table_3-Unnamed_149
Genes (6): EPAS1, SRGAP3, HGF, ITGAL, FAT3, RTTN

Column: Table1.xlsx-Supplementary_Table_3-Unnamed_150
Genes (6): FAT4, TMEM8B, IKZF1, SRCAP, EPS15, STAG1

Column: Table1.xlsx-Supplementary_Table_3-Unnamed_151
Genes (6): IRF4, UTP4, EZH2, ERBB2, SUB1, NUP214

Column: Table1.xlsx-Supplementary_Table_3-Unnamed_152
Genes (6): PRKCH, JUN, TP53, ERBB3, GPR19, TEC

Column: Table1.xlsx-Supplementary_Table_3-Unnamed_153
Genes (6): KDM5A, KDM6B, MAP1S, LRRC36, TFPT, ERBB4

Column: Table1.xlsx-Supplementary_Table_3-Unnamed_154
Genes (6): TEX55, ZNF496, KDR, ERC1, MYH4, TFRC

Column: Table1.xlsx-Supplementary_Table_3-Unnamed_155
Genes (6): THRAP3, ERCC2, ZFYVE21, KEAP1, ACHE, RASD1

Column: Table1.xlsx-Supplementary_Table_3-Unnamed_156
Genes (6): ZNF253, RAI1, ERCC3, KMT2A, DNAAF5, TMSB4X

Column: Table1.xlsx-Supplementary_Table_3-Unnamed_157
Genes (6): KMT2C, PIGU, TNC, ERCC4, KRT35, INSYN1

Column: Table1.xlsx-Supplementary_Table_3-Unnamed_158
Genes (6): HSPG2, MAP2K2, GPR26, TBKBP1, ERCC5, TNRC18

Column: Table1.xlsx-Supplementary_Table_3-Unnamed_159
Genes (6): RC3H2, HOXB2, MAP2K4, TSHR, DPYS, ERG

Column: Table1.xlsx-Supplementary_Table_3-Unnamed_160
Genes (6): ABCA10, LRRC37B, MAPK1, TUT4, USP44, ESR1

Column: Table1.xlsx-Supplementary_Table_3-Unnamed_161
Genes (6): LRRC4, SLC5A6, USP9X, MDM2, ETNK1, APC2

Column: Table1.xlsx-Supplementary_Table_3-Unnamed_162
Genes (6): MED15, ZFR2, ETV1, KIAA1217, MDM4, VAV1

Column: Table1.xlsx-Supplementary_Table_3-Unnamed_163
Genes (6): PANX1, ETV4, RFX2, VTI1A, MITF, RUFY1

Column: Table1.xlsx-Supplementary_Table_3-Unnamed_164
Genes (6): ETV5, WNK2, MTOR, GPR162, SMPD3, MUC16

Column: Table1.xlsx-Supplementary_Table_3-Unnamed_165
Genes (6): ETV6, MUTYH, ZCCHC8, C19orf38, SLC5A9, IKBKE

Column: Table1.xlsx-Supplementary_Table_3-Unnamed_166
Genes (6): EWSR1, ZEB1, MYC, BRD4, SPMIP10, HECW2

Column: Table1.xlsx-Supplementary_Table_3-Unnamed_167
Genes (6): EXT1, ZMYM3, MYO9B, HECW1, MYCL, MYBPC2

Column: Table1.xlsx-Supplementary_Table_3-Unnamed_168
Genes (6): ANOS1, ZNF429, MYCN, EXT2, ACTL6B, FKBP8

Column: Table1.xlsx-Supplementary_Table_3-Unnamed_169
Genes (6): EZH2, ZNF479, CYP2E1, KCND3, LGI4, NKX2-1

Column: Table1.xlsx-Supplementary_Table_3-Unnamed_170
Genes (6): EZR, ZNRF3, MYOF, NSD2, TSPYL6, CCDC61

Column: Table1.xlsx-Supplementary_Table_3-Unnamed_171
Genes (5): NSD3, BICRA, PRR11, FANCA, DNTT

Column: Table1.xlsx-Supplementary_Table_3-Unnamed_172
Genes (5): TMC6, UNC119B, NTRK1, SLC4A11, FANCC

Column: Table1.xlsx-Supplementary_Table_3-Unnamed_173
Genes (5): NTRK2, SAR1B, LRRC41, CPNE1, FANCD2

Column: Table1.xlsx-Supplementary_Table_3-Unnamed_174
Genes (5): WDR62, DUSP7, FANCE, NTRK3, KRTAP13-4

Column: Table1.xlsx-Supplementary_Table_3-Unnamed_175
Genes (5): NCAPH, PHF20L1, PALB2, FANCF, RIPK4

Column: Table1.xlsx-Supplementary_Table_3-Unnamed_176
Genes (5): F7, PIWIL3, ADH6, PDCD1LG2, FANCG

Column: Table1.xlsx-Supplementary_Table_3-Unnamed_177
Genes (5): MED25, PDGFRB, CFAP47, FAS, RNF214

Column: Table1.xlsx-Supplementary_Table_3-Unnamed_178
Genes (5): C7, KDM6A, PHF6, FAT1, PSMA1

Column: Table1.xlsx-Supplementary_Table_3-Unnamed_179
Genes (5): TRO, INCENP, PIM1, FAT4, TERT

Column: Table1.xlsx-Supplementary_Table_3-Unnamed_180
Genes (5): PRKAR1A, MMP17, NTHL1, FBXO11, NALF2

Column: Table1.xlsx-Supplementary_Table_3-Unnamed_181
Genes (5): RAD21, FBXW7, POT1, PRKAR2A, AWAT1

Column: Table1.xlsx-Supplementary_Table_3-Unnamed_182
Genes (5): RAF1, FCGR2B, RAD21, PIGL, ERCC6L

Column: Table1.xlsx-Supplementary_Table_3-Unnamed_183
Genes (5): RARA, FCRL4, FIGNL1, TRUB1, POF1B

Column: Table1.xlsx-Supplementary_Table_3-Unnamed_184
Genes (5): KATNIP, PDGFD, FES, COL4A6, ROS1

Column: Table1.xlsx-Supplementary_Table_3-Unnamed_185
Genes (5): COL11A1, ST3GAL5, RUNX1, FEV, ARHGEF11

Column: Table1.xlsx-Supplementary_Table_3-Unnamed_186
Genes (5): PCDHA4, HOXD8, SDHA, FGFR1, RECQL5

Column: Table1.xlsx-Supplementary_Table_3-Unnamed_187
Genes (5): CEP43, SDHB, PIP5K1B, OSBPL6, TCOF1

Column: Table1.xlsx-Supplementary_Table_3-Unnamed_188
Genes (5): SDHC, FGFR2, SETD2, CFAP65, PRR14L

Column: Table1.xlsx-Supplementary_Table_3-Unnamed_189
Genes (5): FGFR3, SDHD, GNB4, FLNC, ZBTB7A

Column: Table1.xlsx-Supplementary_Table_3-Unnamed_190
Genes (5): ZSWIM4, EXPH5, USP53, FGFR4, SOX2

Column: Table1.xlsx-Supplementary_Table_3-Unnamed_191
Genes (5): FH, EDEM3, JAM3, BLOC1S5, SPEN

Column: Table1.xlsx-Supplementary_Table_3-Unnamed_192
Genes (5): CREBBP, DEFB110, LRRC27, SRC, FHIT

Column: Table1.xlsx-Supplementary_Table_3-Unnamed_193
Genes (5): SRSF2, FIP1L1, STARD13, HIVEP2, MEAK7

Column: Table1.xlsx-Supplementary_Table_3-Unnamed_195
Genes (5): SVEP1, SUFU, FLI1, DCBLD2, DNAH17

Column: Table1.xlsx-Supplementary_Table_3-Unnamed_196
Genes (5): CENPE, ABCA3, FLT3, CRB2, SYK

Column: Table1.xlsx-Supplementary_Table_3-Unnamed_197
Genes (5): TENT5C, PLK1, TMEM59, AIF1L, FLT4

Column: Table1.xlsx-Supplementary_Table_3-Unnamed_198
Genes (5): COL3A1, BTBD16, TGFBR2, ODAD2, FOXA1

Column: Table1.xlsx-Supplementary_Table_3-Unnamed_199
Genes (5): TMPRSS2, TTLL5, FOXL2, NAA40, UPF3B

Column: Table1.xlsx-Supplementary_Table_3-Unnamed_200
Genes (5): UBE4A, FOXO1, TTLL4, TNFRSF14, BRAF

Column: Table1.xlsx-Supplementary_Table_3-Unnamed_201
Genes (5): AADAC, TSC2, GRIN2B, B3GAT1, FOXO3

Column: Table1.xlsx-Supplementary_Table_3-Unnamed_202
Genes (5): XPO1, TAOK3, A1CF, FOXO4, ZBTB39

Column: Table1.xlsx-Supplementary_Table_3-Unnamed_203
Genes (5): SART3, ETNK2, PRRC2B, FOXP1, AKT3

Column: Table1.xlsx-Supplementary_Table_3-Unnamed_204
Genes (5): EHD2, FSTL3, ARAF, NF1, SLMAP

Column: Table1.xlsx-Supplementary_Table_3-Unnamed_205
Genes (5): FUBP1, DCHS2, ARID1B, TTLL1, RGS9

Column: Table1.xlsx-Supplementary_Table_3-Unnamed_206
Genes (5): FUS, AURKA, AGO1, GNA11, PSMC2

Column: Table1.xlsx-Supplementary_Table_3-Unnamed_207
Genes (5): GAS7, REL, AURKB, AGRN, KDM4B

Column: Table1.xlsx-Supplementary_Table_3-Unnamed_208
Genes (5): CRAT, GATA1, ASXL1, ATG2A, AXL

Column: Table1.xlsx-Supplementary_Table_3-Unnamed_209
Genes (5): GALNTL5, FRK, NPBWR2, GATA2, BCL10

Column: Table1.xlsx-Supplementary_Table_3-Unnamed_210
Genes (5): NAPEPLD, BCORL1, TIAM1, ZNF211, GATA3

Column: Table1.xlsx-Supplementary_Table_3-Unnamed_211
Genes (5): BCR, KCNG1, FAT2, GNA11, DMD

Column: Table1.xlsx-Supplementary_Table_3-Unnamed_212
Genes (5): MMS19, AKAP4, HYCC1, GNAQ, BIRC3

Column: Table1.xlsx-Supplementary_Table_3-Unnamed_213
Genes (5): FAT3, MED12, FAM13C, BLM, GNAS

Column: Table1.xlsx-Supplementary_Table_3-Unnamed_214
Genes (5): PLOD3, SMARCA1, GOLGA5, BTG1, DZIP1

Column: Table1.xlsx-Supplementary_Table_3-Unnamed_215
Genes (5): ZNF257, GOPC, FRY, CDK8, TRPM8

Column: Table1.xlsx-Supplementary_Table_3-Unnamed_216
Genes (5): CDKN2B, GARIN3, CDKN1C, ZNF80, GPC3

Column: Table1.xlsx-Supplementary_Table_3-Unnamed_217
Genes (5): TNFRSF8, KNG1, PHF2, GPHN, CHEK1

Column: Table1.xlsx-Supplementary_Table_3-Unnamed_219
Genes (5): PIM2, SPEF2, CYLD, RNF182, H3-3A

Column: Table1.xlsx-Supplementary_Table_3-Unnamed_220
Genes (5): ZNF445, ZNF251, IFNGR1, DOT1L, H3-3B

Column: Table1.xlsx-Supplementary_Table_3-Unnamed_221
Genes (5): EED, HERPUD1, ZNF681, PRKN, ZNF493

Column: Table1.xlsx-Supplementary_Table_3-Unnamed_222
Genes (5): PCYT2, MTMR12, HEY1, EIF4A2, SLC26A7

Column: Table1.xlsx-Supplementary_Table_3-Unnamed_223
Genes (5): HGF, PHF20, KCNH5, OMD, EPHA3

Column: Table1.xlsx-Supplementary_Table_3-Unnamed_224
Genes (5): EPHB1, IST1, HIF1A, SNX13, POLD3

Column: Table1.xlsx-Supplementary_Table_3-Unnamed_225
Genes (5): HIP1, DNAJC3, STON2, FBXW7, ERCC4

Column: Table1.xlsx-Supplementary_Table_3-Unnamed_226
Genes (5): ARHGAP5, ETV1, CYP1A1, H3C2, ATP11A

Column: Table1.xlsx-Supplementary_Table_3-Unnamed_227
Genes (5): GLI3, CPD, H4C9, FBXO10, FAS

Column: Table1.xlsx-Supplementary_Table_3-Unnamed_228
Genes (5): SLC6A4, SLC9A2, FGF19, HLA-A, WDR87

Column: Table1.xlsx-Supplementary_Table_5-Supplementary_Table_5_Differentially_expressed_genes_between_AS-B_and_AS-HN
Genes (655): SPP1, C1QA, ID4, CX3CR1, IRF2, HAVCR2, SLC11A1, MS4A1, CD3D, BAMBI, CD247, LIF, RICTOR, FAM124B, IFNGR1, TYMS, MSH6, PRKACB, HLA-E, BCL6B, KLRK1, UBA7, FAP, HMGA1, MXI1, BAX, MAP3K5, HLA-DOA, CDH11, ISG15, LAIR1, HLA-C, CDKN1C, APH1B, CD27, GOT2, KIT, HDAC11, MSH2, THBS1, FZD9, CCR2, CXCL10, HLA-DMA, TNFRSF10D, TNFAIP3, MAML2, FCN1, PIK3CD, SLAMF7, IFITM2, LRRC32, SIRPB2, ARG1, ROCK1, FOXP3, WNT4, SNCA, CENPF, CCL18, CD86, EDN1, IFI27, B2M, JAG2, HDAC4, IRF9, CD69, CD47, RSAD2, P2RY13, CCL4, OAS3, PDK1, PRF1, TP53, C5, DUSP5, ATF3, LILRA5, APLNR, FANCA, CCL22, MLH1, HLA-DQA2, TRIM21, UBE2C, CD79B, VEGFB, IFNAR1, IFITM1, IL22RA1, HEY1, GNLY, LILRA1, GLS, CD274, APOE, TNFRSF10C, TRAF1, SLC1A5, CD163, VTCN1, CD84, CXCL12, DDB2, ADM, VCAM1, PDCD1, HDAC3, RPL23, MYD88, DUSP2, MARCO, CSF1, FBP1, HSD11B1, FCGRT, CCL19, TPM1, SPRY4, COL6A3, C5AR1, CD96, CXCL16, IL2RG, LYZ, ENTPD1, UBE2T, TLR8, IFI16, PRKCA, LILRB2, CXCL8, IFNGR2, IL1B, COXFA4L2, NKG7, CTNNB1, RPTOR, CXCR2, CXCR6, SLC7A5, CLEC7A, CX3CL1, THBD, BRCA2, PDGFRB, IFI35, CD14, FGFR1, FGF18, FUT4, HERC6, LDHA, ICOSLG, TGFBR2, TREM2, FSTL3, EIF2AK2, CD276, CD2, SRP54, RPL7A, IL10, LTBP1, VEGFC, PARP4, HLA-A, IDO1, MMP7, CYBB, CXCL14, PLA2G2A, CDH5, ANGPT2, NT5E, MMP9, INHBA, LGALS9, HLA-DOB, CDK6, TGFB2, CD40, FYN, GAS1, CD6, NLRP3, BRIP1, VEGFA, HLA-B, HRAS, PTPRC, DNMT1, IKBKB, C7, SIRPA, ITGAE, API5, HMGB1, ZAP70, PDCD1LG2, BATF3, MMRN2, OLFML2B, TNFSF4, DPP4, SPIB, AXIN1, BCL2L1, BCL2, DUSP1, CDK2, PVRIG, TDO2, GPC4, HK1, KAT2B, SERPINA1, RELB, ITGB8, BAD, SBNO2, PC, GBP2, RAD50, GZMM, PTEN, LILRA3, ZEB1, MELK, ERO1A, NFKB1, BRD4, TNFRSF10B, GLUD1, CTSW, SOX10, MS4A4A, NRAS, PMS2, ITGB3, MX1, CLEC5A, NOTCH2, IL18, CSF3R, EIF4EBP1, HLA-DPB1, TNFRSF25, GBP4, GBP1, CASP8, EIF2B4, CXCL1, ADAM12, OAS2, C2, E2F3, HELLS, OASL, RRM2, C1QB, TNFRSF9, BBC3, CXCL2, EGFR, CDKN1A, MFNG, CXCL9, ROR2, DLL4, BRCA1, TAF3, LAMC2, P4HA2, PIK3R2, HLA-DRB1, NFIL3, ANGPTL4, S100A12, KRAS, CXCL13, AXL, EPM2AIP1, ARNT2, CD5, JAK1, FGF13, PSMB5, PFKFB3, DEPTOR, TLR9, PLA1A, THY1, COL4A5, GLUL, LY9, MYCT1, BBS1, SFXN1, PECAM1, CASP1, PSMB8, IL6R, PFKM, GMIP, TWF1, HLA-F, CCND3, PDZK1IP1, FCGR2B, LOXL2, RBL2, FOSL1, CTSS, IRF3, ARID1A, MS4A2, IL32, FADD, CCND2, ALDOC, AKT1, PGPEP1, GIMAP6, TNFRSF11B, HLA-DRA, COMP, BRD3, PDGFB, RELN, CCL8, ERBB2, CASP3, TGFB3, SERPINB5, CD4, IL16, CD3E, TAP1, RPS6KB1, RASAL1, DTX3L, IL34, STAT2, TBXAS1, RAD51, NOD2, OAS1, H2AX, COL5A1, ZC3H12A, APOL6, CD48, ITGAM, LAMB3, F2RL1, GOT1, SAMSN1, BID, HK2, GZMA, IL11, MGMT, BCAT1, APC, GPR160, POLD1, IL6, BNIP3L, STAT1, HLA-DRB5, NOTCH1, CD38, STAT4, PKM, EXO1, CD80, IFI6, SELE, IER3, DAB2, BNIP3, CCL13, ITGAX, IL10RA, IFT70A, FCGR1A, TRAT1, ITGA2, CDKN2A, AREG, TLR5, FPR1, GZMK, P4HA1, WNT2B, NGFR, CD1C, LY96, RNLS, DLL1, S100A8, FPR3, FLT1, ANGPT1, MICA, HLA-DQB1, IFIT1, ITGAL, NCR1, JAG1, ICAM3, WDR76, EGR1, CEBPB, SIGLEC5, RIPK2, NECTIN1, SFRP4, IL1A, PALMD, PARP12, CCR5, PVR, HLA-DPA1, PTGS2, S100A9, TLR2, DIPK2B, CD36, TLR3, CD28, TNFRSF18, CCL14, PPARGC1B, PIK3CA, SHC2, ICAM1, CASP9, IL33, CCL2, HDAC5, HLA-DQA1, NLRC5, FAS, IRF4, CTLA4, IL15, MFGE8, STC1, IRF1, TNFSF13, CD74, IRF8, CCND1, TAPBP, IL1R2, CLEC14A, SGK1, CGAS, CHUK, PCK2, FZD8, ARG2, A2M, GPSM3, MYC, PDGFA, TIGIT, VHL, EPCAM, COL17A1, MICB, IRF7, CD8B, IRF5, TGFBR1, RIPK1, IL11RA, TLR4, TNKS, CD68, CEP55, NBN, CMKLR1, LAG3, CD79A, CSF1R, IGF2R, ICAM2, RB1, NID2, CDKN2B, PTGER4, MRC1, NF1, VCAN, ITGA1, LILRB4, TAPBPL, CDH2, GHR, MMP1, KLRD1, KLRB1, RAD51C, PRKAA2, TNFSF10, IL1RN, SLC16A1, TYMP, SMAD5, NFKB2, DTX4, CD44, MAP3K8, ITGAV, MS4A6A, TNFSF12, TPI1, STING1, ZEB2, CDH1, PIK3R1, MET, TCF3, CD58, JAK3, ITPK1, CDC20, TMEM140, TAP2, IL12RB2, PTPN11, IL2RB, HES1, PROM1, NFATC2, HCK, CCL21, TIE1, TNFRSF1A, CSF2RB, HLA-DMB, WNT5A, TNFAIP6, CD7, CXCL3, NFKBIE, PIK3CG, PPARG, RELA, RIPK3, MRE11, SLC2A1, TNFRSF4, MAP3K7, FCGR2A, FLNB, PRR5, BIRC5, ESR1, SNAI1, KIF2C, LTB, TICAM1, LCK, TNFRSF11A, WNT10A, PLOD2, BIRC3, TNFRSF14, TGFB1, SFRP1, CCL5, WNT5B, CCNB1, LDHB, TNF, BMP2, TLR1, WNT11, NFAM1, CD300A, SOCS1, CCNE1, PARP9, ALDOA, IL7R, PSMB9, EZH2, CD209, CD40LG, KDR, CRABP2, HIF1A, IL18R1, MAGEA12, CPA3, NEIL1, NFKBIA, IFIH1, BLM, SELL, SERPINH1, ADORA2A, PIK3R5, SYK, ITGA4, STAT3, ITGB2, IFIT2, COL11A2, TNFSF13B, MTOR, ROBO4, PIAS4, CD19, SIGLEC1, ANLN, PSMB10, TNFSF8, GIMAP4, SH2D1A, ELOB, VSIR, ATM, HDC, CXCR4, CD3G, MKI67, TLR7, TWIST1, CD8A, IL2RA, MAP3K12, ITGA6, JAK2, NECTIN2, SAMD9, CCL20, SREBF1, IKBKG, TNFRSF1B, COL11A1, CCR4, SMAP1, AQP9, IFIT3, ENO1, PTCD2, RUNX3, ULBP2
